Paper: PMC4716300
Gene lists read by software from the paper's tables and supplementary files (Rummagene). Names were converted to human gene symbols, whatever the organism studied; row order is not kept.

Column: cdd201582a.nxml--Gene_symbols
Caption: revealed downregulation of multiple claudins, classical cadherns and cell adhesion molecules with TGF-β3 treatment (**Table 1**)  Genes associated with cell junctions that are downregulated following TGF-β3 treatmentPCDHA11CDH18CADM2CLDN17DSCAMCDH13CLDN14CDH12CDH20CDH15CDH5
Genes (11): CADM2, CDH12, CDH13, CDH15, CDH18, CDH20, CDH5, CLDN14, CLDN17, DSCAM, PCDHA11
